Paper: PMC3108025
Gene lists read by software from the paper's tables and supplementary files (Rummagene). Names were converted to human gene symbols, whatever the organism studied; row order is not kept.

Column: v1.xml-Table_1-Gene
Genes (13): ABCG2 ABCC4 ABCC5 ABCB11 ABCC2 ABCB1 ABCA3 ABCC11 ATP2B4 ABCA2 ABCC1 ABCA4 ABCC3
